Paper: PMC10095208
Source: Rummagene, which extracts columns of genes from supplementary tables. Genes are given as human symbols even where the study used another organism, and not in the table's order.

Column: materials-16-02566.nxml--Glass
Caption: to optical quality. The compositions and properties of the six glasses are listed in **Table 1**  Glass composition, density (ρ), refractive index (n), Abbe number (v), glass transition temperature (Tg), and transmittance (T%) of the GRIN lens at 10 μmG1G2G3G4G5G6
Genes (5): BAG6, C6orf47, GPANK1, CLIC1, PRB3
